Paper: PMC12216265
Gene lists read by software from the paper's tables and supplementary files (Rummagene). Names were converted to human gene symbols, whatever the organism studied; row order is not kept.

Column: 41598_2025_7815_MOESM3_ESM.xlsx-Sheet1-Gene_name
Genes (1618): AAMP AARS1 AATF ABCB7 ABCE1 ABCF1 ABT1 ACIN1 ACTB ACTG1 ACTL6A ACTR10 ACTR1A ACTR2 ACTR3 ACTR6 ACTR8 ADAR AFG2A AFG2B AFG3L2 AGAP6 AHCTF1 AIRIM AK6 AKIRIN2 ALDOA ALG1 ALG11 ALG13 ALG14 ALG2 ALYREF ANAPC1 ANAPC10 ANAPC11 ANAPC13 ANAPC15 ANAPC2 ANAPC4 ANAPC5 ANKLE2 ANLN AQR ARCN1 ARF4 ARFRP1 ARGLU1 ARIH1 ARL2 ARMC7 ARPC2 ARPC3 ARPC4 ATF4 ATL2 ATP1A1 ATP2A2 ATP5F1A ATP5F1B ATP5F1C ATP5F1D ATP5MF ATP5MG ATP5PB ATP6AP1 ATP6AP2 ATP6V0B ATP6V0C ATP6V0D1 ATP6V1A ATP6V1B2 ATP6V1C1 ATP6V1D ATP6V1E1 ATP6V1F ATP6V1G1 ATP6V1H ATR ATRIP ATXN10 AURKA AURKB BANF1 BANP BARD1 BCAS2 BCCIP BCL2L1 BCLAF1 BDP1 BIRC5 BLTP2 BMS1 BNIP1 BOP1 BORA BPTF BRAT1 BRCA1 BRCA2 BRD4 BRD8 BRF1 BRF2 BRIX1 BTF3 BTF3L4 BUB1 BUB1B BUB3 BUD13 BUD23 BUD31 BYSL C18orf21 C19orf53 C3orf38 CACTIN CAMLG CAP1 CAPZB CARS1 CCAR1 CCDC137 CCDC174 CCDC59 CCDC86 CCNA2 CCNB1 CCND1 CCNH CCNK CCNL1 CCT2 CCT3 CCT4 CCT5 CCT6A CCT7 CCT8 CDAN1 CDC123 CDC16 CDC20 CDC23 CDC25B CDC26 CDC27 CDC37 CDC40 CDC42 CDC45 CDC5L CDC6 CDC7 CDC73 CDCA5 CDCA8 CDIPT CDK1 CDK12 CDK2 CDK4 CDK6 CDK7 CDK9 CDT1 CEBPZ CENATAC CENPA CENPC CENPE CENPH CENPI CENPK CENPL CENPM CENPN CENPP CENPT CENPW CEP192 CFAP298 CHAF1A CHAF1B CHCHD1 CHCHD4 CHD4 CHEK1 CHERP CHMP2A CHMP3 CHMP4B CHMP6 CHMP7 CHORDC1 CIAO1 CIAO2B CIAO3 CIAPIN1 CINP CKAP5 CLNS1A CLP1 CLSPN CLTC CMPK1 CMTR1 CNOT1 CNOT3 COG1 COG2 COG3 COG8 COPA COPB1 COPB2 COPE COPG1 COPS2 COPS3 COPS4 COPS5 COPS6 COPS8 COPZ1 COX17 COX20 COX6A1 COX7C CPSF1 CPSF2 CPSF3 CPSF4 CPSF6 CRCP CRKL CRLS1 CRNKL1 CSE1L CSNK1A1 CSNK2B CSTF1 CSTF3 CTCF CTDNEP1 CTDP1 CTNNBL1 CTR9 CTU1 CTU2 CUL1 CUL2 CUL3 CWC22 CWF19L2 CYCS DAD1 DAP3 DARS1 DBF4 DBR1 DCLRE1B DCTN2 DCTN3 DCTN4 DCTN5 DCTN6 DDB1 DDOST DDX10 DDX11 DDX18 DDX20 DDX21 DDX23 DDX24 DDX27 DDX39B DDX3X DDX41 DDX42 DDX46 DDX47 DDX49 DDX5 DDX51 DDX52 DDX54 DDX55 DDX56 DDX59 DDX6 DENR DGCR8 DHDDS DHPS DHX15 DHX16 DHX33 DHX36 DHX37 DHX38 DHX8 DHX9 DICER1 DIDO1 DIMT1 DIS3 DKC1 DMAP1 DNAAF10 DNAJA3 DNAJC11 DNAJC17 DNAJC8 DNAJC9 DNLZ DNM1L DNM2 DNMT1 DNTTIP2 DONSON DPAGT1 DPH3 DR1 DROSHA DSN1 DTL DTYMK DUT DYNC1H1 DYNC1I2 DYNLL1 DYNLRB1 E4F1 EAF1 EAPP EBNA1BP2 ECD ECT2 EEF1B2 EEF1G EEF2 EEF2KMT EEFSEC EFL1 EFNA3 EFTUD2 EIF1 EIF1AD EIF1AX EIF2B1 EIF2B2 EIF2B3 EIF2B4 EIF2B5 EIF2S1 EIF2S2 EIF2S3 EIF3A EIF3B EIF3D EIF3E EIF3F EIF3G EIF3H EIF3I EIF3J EIF3M EIF4A1 EIF4A3 EIF4B EIF4E EIF4G1 EIF4G2 EIF5 EIF5A EIF5B EIF6 ELAC2 ELL ELOB ELOC ELP1 ELP2 ELP3 ELP4 ELP5 ELP6 EMC3 EMC7 ENY2 EP400 EPOP EPRS1 ERCC2 ERCC3 ERH ESF1 ESPL1 ESS2 ETF1 EWSR1 EXOC1 EXOC3 EXOSC1 EXOSC10 EXOSC2 EXOSC3 EXOSC4 EXOSC5 EXOSC6 EXOSC7 EXOSC8 EXOSC9 FAF2 FAM133B FAM32A FAM50A FANCM FARSA FARSB FAU FBL FBXO5 FBXW11 FCF1 FDPS FDX2 FDXR FEN1 FERMT2 FIP1L1 FNBP4 FNTA FNTB FOXD4 FSAF1 FTSJ3 FXN GABPA GABPB1 GAK GAPDH GAR1 GARS1 GBF1 GEMIN2 GEMIN4 GEMIN5 GEMIN6 GEMIN7 GEMIN8 GET3 GFER GGPS1 GGTLC2 GINS1 GINS2 GINS3 GINS4 GLE1 GMPPB GNB1L GNL2 GNL3 GNL3L GOLT1B GON4L GOSR2 GPATCH1 GPKOW GPN1 GPN2 GPN3 GPR61 GPS1 GPX4 GRB2 GRPEL1 GRWD1 GSPT1 GTF2A1 GTF2A2 GTF2B GTF2E1 GTF2E2 GTF2F1 GTF2F2 GTF2H1 GTF2H3 GTF2H4 GTF3A GTF3C1 GTF3C2 GTF3C3 GTF3C4 GTF3C5 GTPBP4 GUK1 H2AC12 H2AC15 H2AC16 H2AC17 H2AC20 H2AC4 H2AC6 H2AZ1 H2BC11 H2BC15 H2BC4 H2BC5 H2BC6 H2BC8 H2BC9 H3C8 HARS1 HAUS1 HAUS2 HAUS3 HAUS4 HAUS5 HAUS6 HAUS7 HAUS8 HCFC1 HDAC3 HEATR1 HGS HINFP HIRA HJURP HJV HMGA1 HMGCR HMGCS1 HNRNPC HNRNPH1 HNRNPK HNRNPL HNRNPM HNRNPU HSCB HSP90B1 HSPA5 HSPA8 HSPA9 HSPD1 HSPE1 HTATSF1 HUWE1 HYOU1 HYPK IARS1 IARS2 ICE1 ICE2 IGBP1 IK ILF2 ILF3 IMMT IMP3 IMP4 INCENP ING3 INHBE INO80 INO80B INTS1 INTS10 INTS11 INTS12 INTS14 INTS2 INTS3 INTS5 INTS6 INTS7 INTS8 INTS9 IPO11 IPO13 IPO7 IPO9 ISCA2 ISCU ISG20L2 ISY1 ITGAV ITGB5 JUN KANSL1 KANSL2 KANSL3 KARS1 KAT5 KAT8 KCMF1 KDM8 KIF11 KIF14 KIF18A KIF18B KIF20A KIF23 KIF2C KIF4A KIN KLC2 KLF16 KMT5A KNL1 KPNB1 KRR1 KRTAP4-11 KRTAP4-2 KTI12 LAMTOR2 LAMTOR3 LARS1 LAS1L LCE2A LCE5A LETM1 LIN52 LIN9 LMNA LONP1 LRPPRC LRR1 LSG1 LSM10 LSM11 LSM12 LSM2 LSM3 LSM4 LSM5 LSM6 LSM7 LSM8 LTO1 LTV1 LUC7L3 LYRM4 MAD2L1 MAD2L1BP MAD2L2 MAGOH MAK16 MARS1 MARS2 MASTL MAT2A MAX MBTPS1 MCL1 MCM10 MCM2 MCM3 MCM3AP MCM4 MCM5 MCM6 MCM7 MCMBP MCRS1 MDM2 MDN1 MED10 MED11 MED14 MED17 MED18 MED20 MED21 MED22 MED26 MED27 MED28 MED29 MED30 MED31 MED4 MED6 MED7 MED8 MED9 MEPCE METAP1 METAP2 METTL1 METTL14 METTL16 METTL17 METTL3 MFAP1 MFN2 MIS12 MIS18A MIS18BP1 MLST8 MMS19 MMS22L MNAT1 MOB4 MOCS3 MPHOSPH10 MRGBP MRPL10 MRPL17 MRPL21 MRPL27 MRPL34 MRPL35 MRPL36 MRPL38 MRPL4 MRPL41 MRPL45 MRPL49 MRPL53 MRPL57 MRPS12 MRPS14 MRPS18A MRPS21 MRPS22 MRPS23 MRPS5 MRTO4 MSTO1 MTBP MTOR MTPAP MTREX MVK MYBBP1A MYC MYH9 MZT1 NAA10 NAA15 NAA20 NAA25 NAA50 NACA NAE1 NAPA NAPG NARS1 NASP NAT10 NBAS NCAPD2 NCAPD3 NCAPG NCAPG2 NCAPH NCAPH2 NCBP1 NCBP2 NCKAP1 NDC1 NDC80 NDOR1 NDUFA13 NDUFAB1 NDUFAF8 NDUFB10 NDUFB4 NDUFS5 NEDD1 NEDD8 NELFA NELFB NELFCD NELFE NFS1 NFYB NFYC NGDN NHLRC2 NHP2 NIFK NIP7 NKAP NLE1 NMD3 NMT1 NOB1 NOC2L NOC3L NOC4L NOL10 NOL11 NOL12 NOL6 NOL7 NOL8 NOL9 NOLC1 NOM1 NOP10 NOP14 NOP16 NOP2 NOP53 NOP56 NOP58 NOP9 NOPCHAP1 NPAT NPLOC4 NRBP1 NRDE2 NRF1 NSA2 NSF NSL1 NSMCE3 NSMCE4A NUBP1 NUBP2 NUCLEOLIN NUDC NUDT21 NUF2 NUFIP1 NUMA1 NUP107 NUP133 NUP153 NUP155 NUP160 NUP205 NUP214 NUP35 NUP43 NUP50 NUP54 NUP58 NUP62 NUP85 NUP88 NUP93 NUP98 NUS1 NUTF2 NVL NXF1 OGT OIP5 OPA1 ORC1 ORC3 ORC4 ORC5 ORC6 OSBP OSGEP OXA1L PA2G4 PABPC1 PABPN1 PAF1 PAFAH1B1 PAK1IP1 PAM16 PAXBP1 PCBP1 PCBP2 PCF11 PCID2 PCNA PCNX3 PCYT1A PDAP1 PDCD11 PDCD2 PDCD5 PDCD7 PDE4DIP PDPK1 PDRG1 PELO PELP1 PES1 PFDN1 PFDN2 PFDN5 PFDN6 PFN1 PGD PGGT1B PGK1 PGS1 PHAX PHB1 PHB2 PHF5A PI4KA PIK3R4 PISD PKM PKMYT1 PLK1 PLK4 PLRG1 PMF1 PMPCA PMPCB PNKP PNN PNO1 PNPT1 POLA1 POLA2 POLD1 POLD2 POLD3 POLE POLE2 POLR1A POLR1B POLR1C POLR1E POLR1F POLR1G POLR1H POLR2B POLR2C POLR2D POLR2E POLR2F POLR2G POLR2H POLR2I POLR2L POLR3A POLR3B POLR3C POLR3D POLR3E POLR3F POLR3H POLR3K POM121C POMP POP1 POP4 POP5 POP7 POTEI PPA1 PPAN PPIE PPIL2 PPIL4 PPP1CA PPP1CB PPP1R10 PPP1R11 PPP1R12A PPP1R14B PPP1R15B PPP1R2 PPP1R7 PPP1R8 PPP2CA PPP2R1A PPP4C PPP4R2 PPRC1 PPWD1 PRC1 PRDM10 PREB PRELID1 PRELID3B PRIM1 PRKAR1A PRKRA PRMT1 PRMT5 PRP4K PRPF18 PRPF19 PRPF3 PRPF31 PRPF38A PRPF38B PRPF4 PRPF40A PRPF6 PRPF8 PSMA1 PSMA2 PSMA3 PSMA4 PSMA5 PSMA6 PSMA7 PSMB1 PSMB2 PSMB3 PSMB4 PSMB5 PSMB6 PSMB7 PSMC1 PSMC2 PSMC3 PSMC4 PSMC5 PSMC6 PSMD1 PSMD11 PSMD12 PSMD13 PSMD14 PSMD2 PSMD3 PSMD4 PSMD6 PSMD7 PSMD8 PSMG2 PSMG3 PSMG4 PSTK PTCD3 PTK2 PTPMT1 PTPN11 PTPN23 PTTG1 PUF60 PWP1 PWP2 PYROXD1 QARS1 RABGGTA RABGGTB RAC1 RACGAP1 RACK1 RAD1 RAD17 RAD21 RAD51 RAD51C RAD51D RAD9A RAE1 RAN RANBP1 RANBP2 RANGAP1 RARS1 RBBP4 RBBP5 RBBP6 RBBP8 RBM14 RBM17 RBM19 RBM22 RBM25 RBM28 RBM39 RBM42 RBM48 RBM8A RBMX RBMX2 RBMXL1 RBX1 RCC1 RCL1 RELA REV3L RFC1 RFC2 RFC3 RFC4 RFC5 RFT1 RGP1 RHEB RHOQ RIC1 RICTOR RINT1 RIOK1 RIOK2 RMI1 RMP64 RNF113A RNF20 RNF4 RNF8 RNGTT RNMT RNPC3 RNPS1 ROMO1 RPA1 RPA2 RPA3 RPAIN RPAP1 RPAP2 RPAP3 RPE RPF1 RPF2 RPL10 RPL10A RPL11 RPL12 RPL13 RPL14 RPL17 RPL18 RPL18A RPL19 RPL22 RPL23 RPL24 RPL26 RPL26L1 RPL27 RPL27A RPL28 RPL3 RPL30 RPL31 RPL32 RPL35 RPL36 RPL36AL RPL37 RPL37A RPL38 RPL4 RPL5 RPL7 RPL7A RPL8 RPLP0 RPLP1 RPLP2 RPN1 RPN2 RPP14 RPP21 RPP25L RPP30 RPP38 RPP40 RPS11 RPS12 RPS13 RPS14 RPS15 RPS15A RPS16 RPS18 RPS19 RPS19BP1 RPS20 RPS21 RPS23 RPS24 RPS25 RPS27A RPS29 RPS3 RPS4X RPS5 RPS6 RPS7 RPS8 RPS9 RPTOR RRM1 RRM2 RRP1 RRP12 RRP15 RRP36 RRP7A RRP9 RRS1 RSAD1 RSL1D1 RTCB RTEL1 RTF1 RTF2 RUVBL1 RUVBL2 SACM1L SAE1 SAMM50 SAP18 SAP30BP SARS1 SARS2 SART1 SART3 SASS6 SBDS SBNO1 SCAP SCD SCFD1 SDAD1 SDE2 SDHC SEC13 SEC16A SEC61A1 SEC61G SEC63 SEH1L SEM1 SENP6 SEPSECS SERBP1 SETD1A SETD2 SF1 SF3A1 SF3A2 SF3A3 SF3B1 SF3B2 SF3B3 SF3B4 SF3B5 SF3B6 SFPQ SFSWAP SGO1 SHQ1 SIN3A SKA1 SKA2 SKA3 SKIC8 SKP1 SKP2 SLBP SLC25A3 SLC35B1 SLC39A7 SLC7A6OS SLC9B1 SLU7 SMARCB1 SMARCE1 SMC1A SMC2 SMC3 SMC4 SMC5 SMC6 SMG5 SMG6 SMG7 SMNDC1 SMU1 SNAPC1 SNAPC2 SNAPC3 SNAPC4 SNAPC5 SNF8 SNIP1 SNRNP200 SNRNP25 SNRNP27 SNRNP35 SNRNP40 SNRNP48 SNRNP70 SNRPA1 SNRPB SNRPB2 SNRPC SNRPD1 SNRPD2 SNRPF SNU13 SNUPN SNW1 SOD1 SOD2 SON SPAG5 SPC24 SPC25 SPCS2 SPCS3 SPDL1 SPDYE1 SPOUT1 SPRR2G SPRTN SPRYD4 SPTLC1 SRBD1 SRCAP SRF SRFBP1 SRP14 SRP19 SRP54 SRP68 SRP72 SRP9 SRPRA SRPRB SRRM1 SRRT SRSF1 SRSF10 SRSF11 SRSF2 SRSF3 SRSF6 SRSF7 SS18L2 SSB SSRP1 SSU72 STARD7 STIL STRAP STX18 STX5 SUDS3 SUGP1 SUGT1 SUPT16H SUPT4H1 SUPT5H SUPT6H SUPV3L1 SURF6 SYF2 SYMPK SYS1 SYVN1 TACC3 TADA2A TAF1 TAF10 TAF12 TAF1A TAF1B TAF1C TAF1D TAF2 TAF5 TAF6 TAF7 TAF8 TAMM41 TANGO6 TARDBP TARS1 TBCA TBCB TBCC TBCD TBCE TBL3 TBP TCERG1 TCOF1 TCP1 TEFM TELO2 TEX10 TFB2M TFDP1 TFIP11 TGS1 THAP1 THG1L THOC1 THOC2 THOC3 THOC5 THOC7 TICRR TIMELESS TIMM10 TIMM13 TIMM22 TIMM23 TIMM29 TIMM44 TIMM9 TINF2 TIPIN TLCD1 TLK2 TMA16 TMED10 TMED2 TMEM183A TMEM258 TNPO3 TOE1 TOMM20 TOMM22 TOMM40 TONSL TOP1 TOP2A TOP3A TOPBP1 TP53RK TPI1 TPR TPRKB TPT1 TPX2 TRAIP TRAPPC1 TRAPPC11 TRAPPC3 TRAPPC4 TRAPPC5 TRAPPC8 TRIAP1 TRIM37 TRMT112 TRMT5 TRNT1 TRRAP TSEN2 TSEN34 TSEN54 TSG101 TSLIG1 TSR1 TSR2 TTC1 TTC27 TTC4 TTF1 TTF2 TTI1 TTI2 TTK TUBA1B TUBB TUBG1 TUBGCP2 TUBGCP3 TUBGCP4 TUBGCP5 TUBGCP6 TUT1 TXN TXNL4A TXNL4B TXNRD1 U2AF1 U2AF2 U2SURP UBA1 UBA2 UBA3 UBA5 UBA52 UBAP1 UBE2C UBE2D3 UBE2I UBE2L3 UBE2M UBE2N UBIAD1 UBL5 UBQLN4 UBR4 UBTF UFD1 UFL1 UFM1 UNC50 UPF1 UPF2 URB1 URB2 URI1 URM1 USE1 USP10 USP36 USP37 USP39 USP5 USP7 USP8 USP9X USPL1 UTP11 UTP15 UTP18 UTP20 UTP23 UTP25 UTP3 UTP4 UTP6 UXT VARS1 VARS2 VBP1 VCL VCP VDAC1 VHL VIRMA VMA22 VMP1 VPS13D VPS18 VPS25 VPS28 VPS41 VPS4A VPS51 VPS53 VPS72 VRK1 WAC WAPL WARS1 WBP1 WBP11 WDHD1 WDR1 WDR12 WDR18 WDR25 WDR3 WDR33 WDR43 WDR46 WDR5 WDR55 WDR7 WDR73 WDR74 WDR75 WDR77 WDR82 WEE1 WNK1 WTAP WWTR1 XAB2 XPO1 XPO5 XPOT XRCC3 XRCC5 XRCC6 XRN1 XRN2 YAE1 YARS1 YARS2 YBX1 YEATS2 YEATS4 YJU2 YJU2B YKT6 YPEL5 YRDC YTHDC1 YY1 ZBTB11 ZBTB17 ZBTB35 ZC3H13 ZC3H18 ZC3H8 ZCCHC9 ZCRB1 ZFC3H1 ZMAT2 ZMAT5 ZNF143 ZNF207 ZNF335 ZNF407 ZNF492 ZNF593 ZNF830 ZNHIT2 ZNHIT3 ZNHIT6 ZPR1 ZRSR2 ZWINT
